Paper: PMC9481549 (part 2 of 8)
Source: Rummagene, which extracts columns of genes from supplementary tables. Genes are given as human symbols even where the study used another organism, and not in the table's order.

Column: 41598_2022_19958_MOESM4_ESM.xlsx-7_All_mRNA_vs_All_Endom-706_Common_elements_in_AllmRNA_EV_AllmRNA_LE_AllmRNA_ST
Caption: least 50% of the miRNAs in the UF are packed in uEVs (Supplementary data **S4**)  Supplementary Information 4
Genes (605): ABCC9, ABLIM3, ABTB2, ACAP1, ACYP1, ADAM19, ADAM28, ADAMTSL5, ADAP2, ADARB1, ADGRG6, ADGRL3, ADIRF, AK4, AKAP6, ALB, ALPK3, AMER2, AMPD3, ANKDD1B, ANKFN1, ANKRD33B, ANO1, AOAH, APBB1, APCDD1, APOBR, AQP1, ARAP3, ARF5, ARHGAP25, ARHGAP30, ARHGAP4, ARHGAP45, ARHGAP9, ARHGEF15, ARHGEF17, ARL3, ARL8A, ARRB1, ARSH, ATL1, ATP12A, ATP5MC1, ATP7B, AVPI1, BACE1, BAG3, BCL11B, BCO2, BHLHE41, BIN2, BLVRB, BMP4, BOK, BST2, BYSL, C1QA, C1QC, C1RL, CABCOCO1, CABLES1, CABYR, CACNA1A, CAMK1D, CAPG, CARD11, CAVIN2, CAVIN3, CCDC172, CCDC9, CCDC9B, CCL15, CCL4, CCL5, CCR5, CD101, CD160, CD2, CD244, CD247, CD37, CD38, CD3D, CD3E, CD3G, CD53, CD68, CD80, CD83, CD8A, CD96, CDC25B, CDC42EP2, CDC42EP5, CDH23, CDK18, CDK5, CDK6, CDKN1A, CDKN2C, CDON, CFP, CHAF1B, CHL1, CHRNB1, CHST15, CIITA, CIT, CLEC20A, CLIC5, CLIP2, CLIP3, CLNK, CLSTN2, CLSTN3, CMPK2, CMSS1, CNTNAP2, COA4, CORO1A, CRYAB, CSF2RB, CSRNP3, CTSW, CWH43, CXCL1, CXCL9, CXCR2, CXCR4, CXCR6, CYS1, CYTH4, DAAM2, DAPP1, DDX11, DEF6, DENND1C, DEPP1, DEXI, DGKG, DHRS1, DLG4, DNASE1L1, DNASE2, DNM3, DOCK2, DOK1, DPH2, DPH7, DUSP22, E2F3, EBF4, ECM1, ECSIT, EEF2KMT, EFNB1, EFNB2, EGLN3, EGR2, EGR3, EHBP1L1, ELF4, EMP1, ENPP3, ENTPD1, EOMES, EPHA2, EVA1C, EVI2A, EVI2B, EVI5L, FABP5, FAH, FAM124A, FAM131A, FAM20A, FAM78A, FCHSD1, FERMT3, FGD1, FGD2, FGFR3, FGR, FLI1, FMNL1, FOSB, FOXC1, FOXS1, FRMD4A, FXYD5, GALNT18, GATA3, GDPD3, GFOD2, GGCT, GGH, GGT7, GIMAP6, GIMAP8, GLI2, GMFG, GNA14, GNAL, GNG2, GPATCH3, GPBAR1, GPM6A, GPR15, GPR153, GPR35, GRAP2, GRWD1, GSDMD, GZMA, H2BC26, H3C7, HACD1, HCLS1, HERC5, HERC6, HEY1, HINFP, HIRIP3, HIVEP3, HPS6, HRCT1, HRH1, HSPB8, HTATIP2, HYLS1, ICA1L, ICAM1, ICAM3, IER5, IER5L, IFFO2, IFI35, IFNLR1, IFRD2, IGFBP2, IGSF9B, IKZF1, IKZF3, IKZF4, IL10RA, IL18R1, IL1RAP, IL2RB, IL2RG, IL7, IMMP2L, INPP5D, IPCEF1, IRF8, ISG15, ITGAX, ITGB7, ITK, ITPK1, JAG2, JAK3, KAZN, KCNA3, KCNAB2, KCNAB3, KCNE3, KCNJ15, KCNJ2, KCTD13, KDR, KIF26A, KIF7, KLF2, KLF8, KLRB1, KLRD1, KLRK1, KNSTRN, LAT, LCAT, LCK, LCP2, LFNG, LIF, LIMK1, LIN37, LOXL2, LPL, LPXN, LRR1, LSM10, LURAP1L, LY6E, LY9, LYPD6, MALL, MAN1C1, MAP1LC3A, MAP4K2, MARCHF1, MB21D2, MBOAT1, ME1, ME3, MECR, MED11, MEIS2, METTL1, MGLL, MGMT, MITD1, MKI67, MMD, MMP11, MMP16, MON1A, MPEG1, MR1, MSH5, MST1, MST1R, MTHFR, MTMR11, MVD, MVK, MYO1F, MYO1G, NAAA, NAB2, NAV3, NBL1, NCEH1, NCKAP1L, NCKAP5, NCKAP5L, NECAB3, NECAP2, NEIL2, NEK6, NEURL1B, NFKBIE, NFKBIL1, NLRC3, NME3, NMRAL1, NOD1, NOVA1, NPAS2, NPL, NPNT, NR4A3, NRARP, NT5C1A, NUAK1, NUAK2, NUBP2, NUSAP1, OAS3, OASL, ODAD1, OGG1, OMG, OSMR, P2RY11, PAQR4, PARD6G, PARM1, PCP4L1, PDE1B, PDE4B, PDE7A, PDGFA, PDLIM7, PDPN, PEDS1, PGLS, PHLDA1, PID1, PIK3CG, PIK3R5, PIK3R6, PIM1, PIN4, PKDCC, PKIA, PKIB, PKIG, PKNOX2, PLA2G4B, PLAT, PLAUR, PLBD1, PLCB2, PLCD3, PLD2, PLD4, PLEK, PLEKHG5, PLEKHO1, PLEKHO2, PLGRKT, PLK3, PLPPR3, PLSCR1, PLSCR3, PLVAP, PMAIP1, PNKD, PNMA8A, POLR3K, PPP1R18, PPP2R2B, PRAF2, PREX1, PRR7, PSMB9, PSTPIP1, PTGDR, PTGS2, PTP4A3, PTPMT1, PTPRE, PUDP, PUS1, PYCARD, RAB7B, RAC2, RASA3, RASAL3, RASGRF2, RASL11B, RASSF5, RASSF9, RBP5, RCAN2, RCSD1, RERG, RET, RFESD, RFX2, RFXANK, RGCC, RGS10, RGS14, RGS4, RGS9BP, RHOF, RHOH, RIBC1, RIN3, RNASE6, RNASEH2A, RP1L1, RPP25L, RPUSD2, RRS1, RSAD1, RSAD2, RUNX3, S100A4, S1PR2, SARM1, SASH3, SCARF2, SCD5, SCHIP1, SCML4, SEMA3B, SEMA3D, SERPINA3, SF3A2, SFMBT2, SFXN2, SFXN3, SH2B3, SH2D1A, SH2D1B, SH3BP1, SH3TC1, SHANK3, SHMT2, SIGIRR, SLA, SLA2, SLAMF6, SLAMF7, SLC15A3, SLC16A6, SLC19A1, SLC1A5, SLC22A15, SLC25A19, SLC25A25, SLC36A1, SLC45A3, SLC49A3, SLC51B, SLC9A7, SLCO2A1, SLCO2B1, SLCO3A1, SLX9, SMAD6, SMIM3, SMIM5, SMPDL3A, SNED1, SNN, SNX11, SOCS3, SOSTDC1, SOX6, SPAG5, SPI1, SPN, SPRY2, SSBP4, SSC5D, ST3GAL3, ST3GAL4, ST6GALNAC4, STAB1, STARD6, STBD1, STIL, STING1, STX11, STX4, STXBP6, SUSD4, SYNGAP1, SYTL2, TACC3, TAF4B, TAGAP, TAGLN, TCFL5, TEAD4, TEDC1, TEPSIN, THEMIS, THRB, TIMM10, TIMM17B, TIMP1, TLR8, TLR9, TMEM140, TMEM150A, TMEM161A, TMEM176B, TMEM219, TMEM44, TMEM45A, TMEM54, TMSB15B, TNFAIP2, TNFRSF14, TNFRSF21, TNFSF13B, TNFSF14, TOP2A, TOX, TP53RK, TRAT1, TREX2, TRIM22, TRIP6, TRPM2, TTLL7, TTN, TUBB6, TWF2, TYROBP, UBASH3B, UBD, UBE2L6, UCK2, UCP2, USP13, USP18, VASH1, VAV1, VLDLR, VSIG10, VWA1, WDFY4, WDR4, WFDC1, WHR1, WNK3, WNT9A, XAF1, ZAP70, ZBP1, ZBTB45, ZC3H12A, ZC3H12D, ZDHHC18, ZFAND2A, ZFP92, ZNF385A, ZNF575, ZNF674

Column: 41598_2022_19958_MOESM4_ESM.xlsx-7_All_mRNA_vs_All_Endom-687_Common_elements_in_AllmRNA_LE_AllmRNA_ST
Caption: least 50% of the miRNAs in the UF are packed in uEVs (Supplementary data **S4**)  Supplementary Information 4
Genes (431): ABCA10, ABCB1, ABCC3, ACTA2, ACVRL1, ADA, ADA2, ADAM12, ADAM33, ADAMTS10, ADAMTS15, ADAMTS2, ADAT1, ADCY3, ADCY5, ADCY8, ADGRE1, ADGRF5, ADGRL4, ADORA2B, AGAP2, AIF1, AIM2, AKAP5, ALKBH2, ALOX5, ALOX5AP, ANGPT2, ANGPTL1, AOC3, APLNR, APOB, APOLD1, ARHGAP15, ARHGAP23, ARHGAP28, ARSJ, ASPM, ASTN2, ATG16L2, ATP10A, AURKC, AVPR1A, BCAT1, BCL2L15, BOC, BRINP2, C1QTNF7, C2, CACNA1C, CACNA1D, CACNA1E, CALHM5, CAMK4, CASP1, CASS4, CATSPER3, CBFA2T3, CCL2, CCNA2, CCR1, CCR2, CCR6, CD163, CD163L1, CD180, CD200R1, CD226, CD274, CD300LG, CD40LG, CD48, CD6, CD69, CD86, CD8B, CDC7, CDH13, CDH5, CDIN1, CENPE, CENPF, CERCAM, CHRD, CHST12, CHST3, CLEC12A, CLEC1A, CLEC2B, CLEC4E, CLIC2, CLIP4, CLMP, CMKLR1, CNRIP1, CNTN3, COL21A1, COL23A1, COL27A1, COL4A6, COL5A3, COL8A1, CPNE8, CSPG4, CXCL10, CYP1B1, CYP26B1, CYP27A1, CYYR1, DCLK3, DEFB4B, DENND2C, DES, DGLUCY, DIPK2B, DKK2, DKK3, DLL1, DNA2, DNAH14, DNM1, DPH1, DTL, DYSF, ECSCR, EDA, EDAR, EDNRA, EGFL7, EHD3, EML6, EMP3, ENPP6, ERG, ERO1B, ESAM, ESYT3, ETV1, F8, FAM110B, FAM133A, FAM13C, FAM171B, FAM217A, FAM43A, FANCA, FAT3, FBXL22, FBXL7, FBXO5, FCRL3, FGD5, FGF10, FHOD1, FLRT3, FLT1, FRMD3, FRMPD3, FRMPD4, FZD7, GAB3, GABRA2, GAPT, GARNL3, GAS2L3, GATA6, GBP5, GFRA1, GINS4, GJC1, GPC4, GPC6, GPLD1, GPR141, GPR171, GPR174, GPR18, GPR183, GPR65, GPR85, GPR88, GPRASP1, GPRASP2, GRIN2A, GSPT2, GZMK, H3C2, HACD4, HEY2, HHEX, HIC1, HMCN1, HOXA10, HOXA6, HOXA9, HOXD10, HOXD11, HOXD8, HPSE2, HS3ST3B1, HS6ST2, HSPA12A, HSPA12B, HTRA3, ICOS, IGSF6, IL18, IL18RAP, IL1B, IL32, IL7R, IRAG2, IRF4, ISLR2, ISM1, ITGA10, ITGA5, ITGA8, ITGAM, ITGB1BP2, ITGB3, JAM2, KBTBD8, KCNQ3, KHDRBS2, KIAA1614, KIF11, KIF15, KLHL29, KLHL3, KLHL31, KLHL4, KLKB1, KNG1, LAIR1, LARP6, LEPR, LHFPL6, LMOD1, LOXL1, LPCAT4, LRCH2, LRFN5, LRRC32, LTBP2, LY6G5B, LYZ, MAP3K12, MARCHF3, MCAM, MDGA2, MEGF6, METAP1D, MFAP4, MMRN2, MRAS, MRNIP, MROH8, MS4A2, MSR1, MTHFD1L, MTMR7, MTRF1, MYBL1, MYCT1, MYO15A, MYO7A, NAIP, NDN, NDUFAF2, NEXN, NOTCH4, NPFFR2, NPR1, NPY1R, NPY5R, NR5A2, NRG1, NTN1, NYNRIN, OLFML2B, OMD, OSR1, P2RY1, P2RY12, PACRGL, PALD1, PAMR1, PCDH12, PCED1B, PCNX2, PCSK6, PDE10A, PDE11A, PDE1A, PDE1C, PDE2A, PDE7B, PDSS1, PEAR1, PENK, PGM5, PHF24, PIEZO2, PINX1, PLAC9, PLAG1, PLCL1, PLEKHH2, POLA2, POLN, PPIC, PPM1E, PPP1R17, PRDM8, PRF1, PRG4, PRKAR2B, PRKG1, PRUNE2, PSTPIP2, PTGER3, PTGIS, PTH2R, PTPRZ1, QPCT, RAB34, RAD51, RADIL, RARRES2, RCN3, REXO5, RFC4, RGS1, RGS16, RGS18, RGS6, RHOJ, RIMS1, RIPOR3, RRM2, RTKN2, RTP3, RUFY4, RYR2, S1PR1, SAMD5, SAMSN1, SCN3B, SELE, SELL, SEMA3F, SEMA4G, SEMA7A, SGTB, SH3TC2, SHE, SHROOM4, SIGLEC1, SIRPB2, SLC10A6, SLC25A15, SLC25A27, SLC2A10, SLC2A13, SLC35F2, SLC38A4, SLC8A1, SOBP, SPACA6, SRR, SSTR3, ST3GAL2, ST3GAL5, STAG3, STS, SYNPO, SYTL3, TBX2, TBXAS1, TCF23, TEK, TEX30, TFEC, TGFB1I1, THBD, THBS3, THBS4, THSD1, TIAM2, TIE1, TIGIT, TINAGL1, TLR10, TLR7, TM4SF18, TMC7, TMEM100, TMEM150C, TMEM156, TMEM200B, TMEM255A, TMEM71, TNFRSF8, TNNI3K, TP53I11, TPH1, TPM2, TRAF3IP3, TRAF5, TRIM63, TRPC4, TRPC6, TRPV1, TSPAN4, TUB, UNC13C, VEGFC, VSTM4, YPEL4, ZBTB46, ZC2HC1B, ZNF311, ZNF366, ZNF423, ZNF469, ZNF660, ZNF662, ZSCAN30, ZSCAN32, ZSWIM3

Column: 41598_2022_19958_MOESM4_ESM.xlsx-7_All_mRNA_vs_All_Endom-87_Common_elements_in_AllmRNA_GE_AllmRNA_ST
Caption: least 50% of the miRNAs in the UF are packed in uEVs (Supplementary data **S4**)  Supplementary Information 4
Genes (52): ACP3, ADAM20, AMPH, ANO5, ASPA, C4BPB, CCK, CNTN1, CXCL14, DDIT4L, DSC3, EID3, ENTPD3, FHL5, FOXP2, FZD2, GCNA, GLI1, HEPACAM, HHIP, HMGCLL1, IAPP, IDO1, KCNG3, LRMDA, MACROH2A2, MTUS2, NMT2, NRROS, OTUD7A, PGAP4, PHACTR1, PI15, PLN, PRTFDC1, PYCR1, RELN, RNF212, RUBCNL, SH3GL3, SLC26A3, SLC39A2, SLIT1, SOX12, TMEM178B, TMEM215, TNFRSF19, TRAPPC3L, TSPAN18, UNC5D, WNK4, ZFP57

Column: 41598_2022_19958_MOESM4_ESM.xlsx-7_All_mRNA_vs_All_Endom-834_Elements_only_in_AllmRNA_ST
Caption: least 50% of the miRNAs in the UF are packed in uEVs (Supplementary data **S4**)  Supplementary Information 4
Genes (518): ABAT, ABCC2, ABHD12B, ABTB3, ACE2, ACKR1, ACOD1, ACOT12, ACTG2, ADAM22, ADAMDEC1, ADAMTS18, ADAMTS20, ADAMTS4, ADCY4, ADGRB3, ADORA2A, ADRB1, AFAP1L1, AGTR1, AIF1L, AIFM2, AJAP1, ALG3, ALPK2, AMIGO2, AMT, ANG, ANGPTL4, ANKRD34B, ANO4, ARHGAP44, ARHGEF25, ARL5C, ARMH4, ATP1A2, ATP1B2, B3GALT2, B3GNT9, BAHCC1, BCHE, BCL6B, BCO1, BDKRB1, BEND6, BLK, BMP3, BMP5, BMP6, BMX, BTK, C1QTNF1, C1QTNF3, C1QTNF6, C5AR1, CA12, CA5A, CACNA1G, CACNA1H, CACNB1, CALHM2, CALN1, CAND2, CAP2, CAPN11, CAPN12, CC2D2B, CCDC136, CCDC28B, CCDC3, CCL13, CCL19, CCM2L, CCN4, CCR4, CD14, CD209, CD22, CD248, CD40, CD5, CDH19, CDH2, CDH6, CDO1, CEBPA, CEP295NL, CFH, CH25H, CHP2, CHRNE, CHST2, CHST7, CHSY3, CIART, CLCN2, CLDN5, CLEC11A, CLEC14A, CLEC7A, CMKLR2, CMYA5, CNKSR2, CNPY4, CNTN4, CNTNAP1, CNTNAP4, COCH, COL19A1, COL24A1, COL28A1, COPZ2, COX4I2, CPXM2, CPZ, CRISPLD1, CSF3R, CXCR3, CYGB, CYSLTR1, CYSLTR2, DACT3, DCT, DDX43, DGAT2, DGKI, DHODH, DIO3, DIPK1B, DISC1, DLK1, DOK2, DPF3, DPP10, EBF3, EDARADD, EDN1, EFCC1, ELN, EME1, ENDOU, ENO2, EPHA4, EPHB2, EVX2, EYA1, F13A1, FAM167B, FAM180A, FCER1A, FEZ1, FGF11, FGF13, FGF14, FGF2, FGFR4, FHL3, FLT4, FOLR2, FOLR3, FOXF1, FOXL2, FXYD1, GABRR3, GAL3ST4, GALNT15, GALNT16, GAS1, GASK1A, GATM, GFI1, GGT5, GIPC3, GJA4, GJA5, GLIS2, GLP2R, GLRB, GPC3, GPR173, GPR63, GRIA2, GRIA3, GRIK3, GRIK5, GRM7, GRM8, GSDME, HAND2, HAS2, HDC, HDX, HHIPL1, HIGD1B, HK3, HLX, HNMT, HOXA13, HOXA7, HOXC6, HOXD13, HOXD4, HOXD9, HPGDS, HPSE, HTR7, IFFO1, IFITM5, IGDCC4, IGFN1, IGIP, IL16, IL21R, IL33, IL33R, IL34, ILDR2, INKA2, INSYN1, IRAG1, IRF5, ITGA7, ITGBL1, ITIH4, ITM2A, JPH4, KANK3, KCNA2, KCNA6, KCND1, KCND3, KCNE4, KCNG2, KCNH5, KCNJ3, KCNJ8, KCNMB2, KCNQ4, KCTD8, KERA, KIF5A, KLHL6, KLK1, LAMP3, LAT2, LGI4, LINGO1, LMAN1L, LMO3, LOXL3, LPAR4, LRP11, LRRC4C, LRRN4CL, LSM11, LVRN, LYSMD2, LYVE1, MAGEL2, MAGI2, MAJIN, MAMLD1, MAOB, MAP7D2, MASP1, MCF2L2, MDGA1, MEDAG, MEIS3, MEOX1, MEOX2, METTL24, MEX3B, MILR1, MLLT11, MMP19, MMP23B, MMP28, MMRN1, MN1, MOB3C, MPV17, MRGPRF, MYH11, MYH7B, MYL9, MYOCD, MYOM3, NAA11, NACAD, NAP1L5, NCF2, NCMAP, NEB, NECAB1, NFATC4, NGFR, NIBAN3, NKD2, NLGN2, NLGN3, NLGN4X, NLRC4, NLRP3, NME8, NMUR2, NOD2, NPAS3, NPTX1, NRG2, NRIP2, NRIP3, NRN1, NRXN1, NTNG2, NTRK3, NUMBL, OLFM2, OTOGL, OTOR, OVCH1, P2RX1, P2RY8, P3H3, P4HA3, PABPC5, PAPPA2, PCDH20, PCOLCE2, PDCD1LG2, PDE6B, PDZRN4, PFKFB1, PGBD1, PHACTR3, PHEX, PHF19, PIK3C2G, PIP4P2, PKN3, PLA2G15, PLCXD3, PLEKHA4, PLEKHF1, PLEKHH3, PLP1, PODNL1, POPDC1, POSTN, POU2AF1, POU6F1, PPARG, PPIF, PRDM6, PRKCQ, PRKG2, PROX1, PRR16, PRRX2, PRSS35, PRSS53, PSD2, PTAFR, PTER, PTH1R, PTPDC1, PTPN7, PTPRT, PURG, PWWP3B, RAB37, RAB3C, RAB3IL1, RANBP3L, RASD2, RASGRP2, RASGRP4, RASIP1, RASL11A, RASL12, RBFOX1, RBM11, RBM24, RBPMS2, RCOR2, REEP1, REM1, RERGL, RETSAT, RGMA, RGS17, RGS7BP, RHEX, RNF207, RNFT2, RPA4, RSPO3, RTL4, RYR1, S100B, SCAND3, SCARF1, SCG3, SCIMP, SCN1A, SCN2B, SCN3A, SCN7A, SEC14L2, SEC16B, SECTM1, SELP, SELPLG, SEMA3A, SEMA5B, SEMA6B, SEPTIN5, SERPINE2, SFRP4, SGCA, SGCD, SGCG, SGIP1, SH2D2A, SH3RF3, SHC4, SHOX2, SLC13A4, SLC14A1, SLC16A14, SLC24A3, SLC46A1, SLC60A1, SLC6A13, SLC6A9, SLC7A3, SLITRK2, SMARCD3, SNAI1, SNAP91, SNAPC5, SNCAIP, SNTA1, SORCS1, SOX18, SPEG, SPHKAP, SRPX, SRRM3, ST8SIA2, STAB2, STMN2, STRIP2, STUM, STX1B, SUSD5, SV2B, SYDE1, SYNDIG1, SYT1, SYT11, SYT7, TACR1, TAFA2, TAL1, TAMALIN, TAS2R3, TAS2R5, TCEAL7, TCF21, TESPA1, TEX11, TFAP2C, THEM4, THEMIS2, TIPIN, TM6SF1, TMEM108, TMEM119, TMEM158, TMEM200C, TMEM204, TMEM236, TMEM273, TMEM88, TNC, TNFSF13, TOMM40L, TOP1MT, TRHDE, TRIL, TRIM69, TRPC5, TUBG2, TUSC1, UCHL1, UNC13D, UNC5A, UPB1, USHBP1, VAT1L, VGLL3, VIPR2, VSIG4, WASF1, WDR17, WDR86, WNT11, WNT2B, WSCD1, XCR1, XPNPEP2, ZC3H12B, ZFP37, ZNF334, ZNF394, ZNF630, ZNF831

Column: 41598_2022_19958_MOESM4_ESM.xlsx-8_EV_Emb_Allcommon_unique_Endo-648_Elements_only_in_EVs
Caption: least 50% of the miRNAs in the UF are packed in uEVs (Supplementary data **S4**)  Supplementary Information 4
Genes (518): A1BG, ABCC9, ABI3, ABLIM2, ACVR1C, ADAM28, ADAMTSL5, ADCY2, ADGRB1, ADORA1, AGR3, AKAP6, ALB, AMER2, ANGPTL3, ANKDD1B, ANKFN1, ANO1, AOAH, AOC1, APOBEC4, APOBR, AQP1, AQP4, AQP9, ARAP3, ARHGAP25, ARHGAP30, ARHGAP33, ARHGAP4, ARHGAP45, ARHGEF37, ARMC3, ATP2B3, ATP8A2, B3GNT8, B4GALNT2, B9D2, BBOF1, BCL11B, BHLHA15, BIK, BPIFC, BSN, BST2, C1QA, C1QC, CABCOCO1, CAMK1D, CAPS2, CARD14, CARD9, CARNS1, CCDC146, CCDC157, CCDC159, CCDC172, CCDC181, CCDC187, CCDC190, CCDC39, CCDC40, CCDC60, CCDC81, CCL15, CCL4, CCL5, CCR5, CD2, CD244, CD247, CD37, CD3D, CD3G, CD53, CD80, CD83, CD8A, CD96, CDA, CDC20B, CDH23, CDHR3, CERKL, CES2, CFAP100, CFAP126, CFAP184, CFAP263, CFAP45, CFAP46, CFAP52, CFAP58, CFAP61, CFAP65, CFAP74, CFP, CHIT1, CHL1, CHST15, CIB2, CIITA, CIMIP2C, CLCF1, CLDN10, CLEC20A, CLIC5, CLNK, CMPK2, CROCC2, CRYAB, CSF2RB, CSRNP3, CTSW, CX3CR1, CXCL1, CXCL17, CXCL8, CXCL9, CXCR2, CXCR6, CYS1, CYTH4, DAPK2, DBNDD1, DENND1C, DEPP1, DGKG, DMTN, DNAAF11, DNAAF4, DNAAF6, DNAI2, DNAI3, DNALI1, DNER, DOCK2, DQX1, DRC1, DRC10, DRC11, DRC2, DUOX1, DUOXA1, DUSP22, DUSP26, DYNLRB2, DYNLT5, DZANK1, EBF4, EFCAB6, EGR2, EGR3, EHF, ELF5, EMP1, ENKUR, ENTPD1, EPDR1, EPHA2, ERICH3, EVA1C, EVI2A, EVI2B, EYA2, FAM124A, FAM171A2, FAM181A, FAM20A, FAM216B, FAM227A, FAM229B, FAM78A, FAM81B, FANCD2OS, FANK1, FBP2, FBXO15, FBXO2, FERMT3, FGD1, FGD2, FGR, FLI1, FMNL1, FMO3, FN3K, FOSB, FOXN4, FOXQ1, FOXS1, FRMD4A, FXYD2, FXYD3, FXYD5, GALNT18, GARIN5A, GCNT3, GCNT4, GIMAP6, GIMAP8, GLI2, GMFG, GNA14, GNAL, GNAZ, GNG2, GPR15, GPR35, GPR82, GRAP2, GRIK1, GRK4, GRXCR2, GSDMD, GZMA, HACD1, HAVCR2, HBA2, HERC5, HERC6, HEY1, HIVEP3, HOATZ, HOXB5, HOXB7, HOXB8, HOXC4, HRCT1, HRH1, HS3ST1, HS3ST6, HSBP1L1, HSH2D, HSPB8, ICA1L, ICAM1, IGSF11, IGSF5, IKZF1, IKZF3, IL10RA, IL18R1, IL1RAP, IL2RB, IL2RG, IL36R, IL7, INPP5D, IPCEF1, IQCN, IRF8, ITGAX, ITGB6, ITK, ITPKA, JAG2, JAK3, JHY, KATNAL2, KCNA3, KCNB2, KCNH3, KCNK2, KCNN2, KCTD17, KDR, KIF19, KIF1A, KLC3, KLHDC9, KLRB1, KLRD1, KLRK1, KRT222, LAT, LCK, LCN15, LCP2, LDLRAD1, LEKR1, LENEP, LGR6, LHX1, LINGO4, LRRC23, LRRC34, LRRC36, LRRIQ1, LTF, LY9, LYPD6, LZTS1, MAK, MALL, MAN1C1, MAP3K19, MAPK15, MARCHF1, MDH1B, ME3, MISP, MMP16, MOK, MORN3, MPEG1, MSRB2, MUC5AC, MYB, MYCL, MYO15B, MYO1F, NAALADL1, NAB2, NBL1, NCKAP1L, NHLRC4, NLRC3, NME9, NOD1, NOVA1, NOXO1, NPAS1, NPAS2, NR4A3, NRARP, NT5C, NT5C1A, NUAK1, OAS3, OASL, OBSCN, ODAD1, ODAD2, ODAM, OLFM4, OMG, OPN4, OSCP1, OSMR, PDGFB, PEBP4, PHLDA2, PI3, PID1, PIH1D2, PIK3CG, PIK3R5, PIK3R6, PIWIL4, PKD1L3, PLAT, PLCB2, PLD4, PLEK, PLEKHD1, PLEKHG7, PLEKHN1, PLEKHO1, PLIN4, PLIN5, PLPPR3, PLVAP, PLXNB3, PNMA3, PNMA8A, PPP1R1B, PPP1R36, PREX1, PRKAG3, PRR15L, PRR29, PRSS12, PSD, PSMB9, PSTPIP1, PTGDR, PTP4A3, PTPRE, PTPRN2, PVALB, RAB36, RAB7B, RAC2, RALYL, RAPGEFL1, RASAL3, RASGRF2, RASSF5, RASSF9, RBP1, RCSD1, RERG, RET, RFX2, RGCC, RGS14, RGS4, RHBG, RHOH, RHPN1, RIBC1, RIBC2, RIIAD1, RNASE6, RNF175, RNF183, RNF186, RNF32, ROS1, RSAD2, RSPH4A, RSPH9, RUNX3, S100A4, SAMD11, SAMD15, SARM1, SASH3, SAXO2, SAXO4, SCG5, SEMA3B, SEPTIN1, SERPINA3, SERPINA5, SERPINB10, SFMBT2, SH2D1A, SHFL, SLA, SLA2, SLAMF6, SLAMF7, SLC15A3, SLC24A2, SLC35F3, SLC4A3, SLC4A8, SLC6A20, SLC9A4, SLCO4A1, SMIM3, SNED1, SNTN, SOSTDC1, SOX3, SOX6, SPA17, SPACA9, SPAG17, SPATA17, SPATS1, SPI1, SPINK5, SPMAP2, SPN, SSC5D, ST6GALNAC4, STAB1, STARD6, STK33, STMND1, STPG1, STX11, SUSD4, SYNE4, SYNGAP1, TAAR1, TAGAP, TCFL5, TEKT1, THEMIS, THRB, TLR8, TLX3, TMC4, TMEM140, TMEM176B, TMEM232, TMEM42, TMEM44, TMPRSS11D, TNFAIP2, TNFRSF18, TNFSF13B, TNFSF14, TNNC1, TNNT3, TRAT1, TRIM22, TRIP6, TRPM2, TSPOAP1, TTC12, TTC29, TTLL9, TTN, TYROBP, UBASH3B, UBD, UBE2L6, USP18, VAV1, VWA3A, VWA3B, WDFY4, WFDC1, WNK3, XAF1, ZAP70, ZBBX, ZBP1, ZBTB12, ZC3H12D, ZFP92, ZNF579, ZNF750

Column: 41598_2022_19958_MOESM4_ESM.xlsx-8_EV_Emb_Allcommon_unique_Endo-986_Common_elements_in_EVs_Embryo
Caption: least 50% of the miRNAs in the UF are packed in uEVs (Supplementary data **S4**)  Supplementary Information 4
Genes (827): AADAC, ABHD3, ABLIM3, ABTB2, ACAP1, ACOT8, ACYP1, ACYP2, ADAM19, ADAP1, ADAP2, ADARB1, ADGRG6, ADGRL3, ADIRF, AGTRAP, AK4, ALDH4A1, ALKBH4, ALKBH6, ALKBH7, ALPK3, AMPD3, ANAPC15, ANKRD22, ANKRD33B, ANO7, ANPEP, ANTKMT, AP1M2, AP4M1, APBB1, APCDD1, APOO, AQP3, ARF5, ARHGAP8, ARHGAP9, ARHGEF15, ARHGEF16, ARHGEF17, ARHGEF38, ARL3, ARL8A, ARMC2, ARRB1, ARSH, ART3, ATG4D, ATL1, ATP12A, ATP2C2, ATP5MC1, ATP6V0A4, ATP7B, AVPI1, B3GALT6, B9D1, BACE1, BAD, BAG3, BAIAP2L1, BAX, BBC3, BBOX1, BCAS1, BCO2, BCS1L, BEND4, BHLHE41, BICDL1, BICDL2, BIN2, BLVRB, BMP4, BNIPL, BOK, BRME1, BSPRY, BTC, BYSL, C1RL, CA9, CABLES1, CABYR, CACNA1A, CADM4, CAMSAP3, CAPG, CAPS, CARD11, CATSPERG, CATSPERQ, CAVIN2, CAVIN3, CBLC, CBX2, CCDC134, CCDC160, CCDC167, CCDC24, CCDC74B, CCDC85B, CCDC86, CCDC88B, CCDC9, CCDC9B, CCNP, CD101, CD160, CD320, CD38, CD3E, CD68, CDC25B, CDC42EP2, CDC42EP5, CDK18, CDK3, CDK5, CDK6, CDKN1A, CDKN2C, CDKN2D, CDON, CFAP206, CFAP57, CFTR, CHAF1B, CHCHD10, CHMP4C, CHRNB1, CIDEB, CIMAP1B, CISD3, CIT, CITED4, CKS2, CLBA1, CLDN1, CLDN3, CLDN7, CLIP2, CLIP3, CLSTN2, CLSTN3, CLTRN, CMSS1, CNKSR1, CNTNAP2, COA4, COBL, COMMD5, COMTD1, COPRS, CORO1A, CORO2A, COX7A1, CPLANE2, CRB3, CRYM, CST6, CSTA, CWH43, CXCR4, CYSRT1, DAAM2, DAPP1, DCTPP1, DDX11, DEDD2, DEF6, DENND6B, DEXI, DHRS1, DLG4, DLX1, DNAH5, DNAJC12, DNAL4, DNASE1L1, DNASE2, DNLZ, DNM3, DNPH1, DOHH, DOK1, DPCD, DPH2, DPH7, DRC4, DUSP23, DUSP9, DYNC2I2, E2F3, EBP, ECM1, ECSIT, EEF2KMT, EFNA4, EFNB1, EFNB2, EGLN3, EHBP1L1, EIF4EBP3, EIPR1, ELF3, ELF4, ELMO3, EML2, ENDOG, ENGASE, ENHO, ENPP3, EOMES, EPHA1, EPN3, EPS8L1, EPS8L2, ESRP2, ESRRA, ETNK2, ETV2, EVA1B, EVI5L, EXOSC4, EXOSC5, FAAP20, FABP3, FABP5, FAH, FAM131A, FAM221A, FAM229A, FAM241B, FAM3B, FAM81A, FBXW9, FCHSD1, FDX2, FDXR, FGFR3, FHL2, FLYWCH2, FMO5, FOXC1, FOXJ1, FOXP4, FRAT2, FRMPD2, FZD10, FZD5, GALNT5, GATA3, GCHFR, GDPD2, GDPD3, GEMIN7, GFOD2, GGCT, GGH, GGT7, GIPC1, GJB1, GLB1L2, GMNC, GMPR, GPATCH3, GPBAR1, GPM6A, GPR153, GPR157, GPRC5A, GPRC5C, GPT2, GPX2, GRAMD2A, GRB7, GRHL1, GRHL3, GRIP1, GRTP1, GRWD1, GTPBP3, H2AC13, H2AC15, H2AC16, H2AC4, H2BC17, H2BC26, H2BC7, H3C7, H4C11, H4C9, HARBI1, HCFC1R1, HCLS1, HDHD3, HGH1, HINFP, HIRIP3, HMGA1, HMMR, HNF4G, HOMER3, HOXB2, HPN, HPS6, HSD11B2, HTATIP2, HYI, HYLS1, ICAM3, IER5, IER5L, IFFO2, IFI35, IFNLR1, IFRD2, IGFBP2, IGSF9, IGSF9B, IHH, IKZF4, ILDR1, IMMP2L, INAFM1, ISG15, ISM2, ITGB7, ITPK1, JPH1, KATNB1, KAZALD1, KAZN, KCNAB2, KCNAB3, KCNE3, KCNJ15, KCNJ2, KCNK6, KCTD13, KDF1, KIF24, KIF26A, KIF7, KIF9, KLC2, KLF16, KLF2, KLF8, KLHDC7A, KLHDC8B, KLHL25, KLHL32, KMT5C, KNSTRN, KRT15, KRT19, KRT4, KYNU, LAD1, LAMB3, LAMC2, LARGE2, LCAT, LCN2, LEAP2, LENG9, LFNG, LHPP, LIF, LIMK1, LIN37, LIN7B, LIPE, LOXL2, LPAR3, LPL, LPXN, LRR1, LRRC46, LSM10, LSM7, LURAP1L, LY6E, MACROD1, MAD2L1, MAGEF1, MAGIX, MAP1LC3A, MAP3K10, MAP3K9, MAP4K1, MAP4K2, MAPK4, MAPK8IP2, MARCHF2, MARVELD3, MB21D2, MBOAT1, MCM5, MCRIP2, MDK, ME1, MECR, MED11, MED22, MEIS2, MEST, METTL1, METTL22, METTL26, MFSD6L, MGLL, MGMT, MICOS13, MIEF2, MIER2, MISP3, MITD1, MKI67, MLF1, MMACHC, MMD, MMEL1, MMP11, MMP15, MON1A, MPV17L2, MR1, MRPL14, MRPL41, MRPS34, MSH5, MST1, MST1R, MTFP1, MTHFR, MTMR11, MUC16, MUC5B, MVB12A, MVD, MVK, MYBPC2, MYH14, MYL6B, MYO1G, MYPOP, N4BP3, NAA38, NAAA, NAV3, NCEH1, NCKAP5, NCKAP5L, NDUFA1, NDUFA2, NDUFAF8, NDUFB1, NDUFS6, NDUFS8, NECAB3, NECAP2, NEIL2, NEK6, NEURL1B, NEURL3, NFKBIE, NFKBIL1, NKX3-1, NME3, NMRAL1, NNAT, NOL12, NPL, NPNT, NR2C2AP, NUAK2, NUBP2, NUDT1, NUDT14, NUDT16L1, NUDT17, NUDT22, NUDT8, NUP62CL, NUSAP1, NXNL2, OGDHL, OGFOD3, OGG1, OTC, OVOL2, P2RY11, PAM16, PAOX, PAQR4, PAQR5, PARD6G, PARM1, PAXX, PCP4L1, PDE1B, PDE4B, PDE7A, PDF, PDGFA, PDLIM7, PDPN, PDZK1IP1, PEDS1, PEMT, PEX16, PGAP6, PGLS, PGP, PHETA1, PHGDH, PHLDA1, PHLDB3, PHOSPHO2, PICK1, PIM1, PIN4, PKDCC, PKIA, PKIB, PKIG, PKNOX2, PKP3, PLA2G4B, PLAUR, PLBD1, PLCD3, PLD2, PLEKHG5, PLEKHO2, PLGRKT, PLK3, PLLP, PLSCR1, PLSCR3, PMAIP1, PNKD, PNKP, PNMA1, POLD1, POLR3H, POLR3K, POMC, PPP1R13L, PPP1R14A, PPP1R18, PPP1R35, PPP2R2B, PRADC1, PRAF2, PRAG1, PRICKLE3, PRKAR1B, PROM2, PROSER3, PRR15, PRR18, PRR5, PRR7, PRSS8, PTGES2, PTGS2, PTPMT1, PTPN18, PTRHD1, PUDP, PUS1, PYCARD, QPCTL, QTRT1, RAB19, RAB25, RAB3B, RAB6B, RABEPK, RASA3, RASEF, RASL11B, RASSF7, RBP5, RCAN2, REEP4, REEP6, RFESD, RFXANK, RGL3, RGS10, RGS9, RGS9BP, RHBDD3, RHBDL2, RHOF, RHOV, RIN3, RIPK4, RITA1, RNASEH2A, RNF208, RNF212B, ROGDI, ROPN1L, RP1L1, RPH3AL, RPP21, RPP25, RPP25L, RPS19BP1, RPUSD2, RRS1, RSAD1, RSPH3, RSPH6A, S100A12, S100A14, S100G, S1PR2, SAC3D1, SACK1B, SACK1F, SACK1G, SACK1H, SAMD10, SARS2, SCARF2, SCD5, SCEL, SCHIP1, SCML4, SCNN1B, SCNN1G, SDF2L1, SEMA3D, SEMA3E, SERINC2, SF3A2, SFXN2, SFXN3, SGPP2, SH2B3, SH2D1B, SH2D4A, SH3BP1, SH3TC1, SHANK3, SHF, SHMT2, SHROOM1, SIGIRR, SIRT6, SIRT7, SLC16A6, SLC19A1, SLC1A5, SLC22A15, SLC25A19, SLC25A25, SLC35G1, SLC36A1, SLC37A1, SLC39A3, SLC45A3, SLC48A1, SLC49A3, SLC51B, SLC9A2, SLC9A7, SLCO2A1, SLCO2B1, SLCO3A1, SLCO5A1, SLX9, SMAD6, SMIM5, SMIM8, SMPD3, SMPDL3A, SMUG1, SNAPC2, SNN, SNX11, SOCS3, SOWAHA, SPAG5, SPAG8, SPINT1, SPIRE2, SPRY2, SPTBN2, SPTSSB, SRM, SSBP4, ST14, ST3GAL3, ST3GAL4, ST6GALNAC2, STBD1, STIL, STING1, STX4, STXBP6, SUSD3, SVIP, SWSAP1, SYT17, SYTL1, SYTL2, TACC3, TAF4B, TAGLN, TCP11, TDRD9, TEAD4, TEDC1, TEPSIN, TFEB, THAP3, TIMM10, TIMM13, TIMM17B, TIMP1, TJP3, TKFC, TLE2, TLR9, TM7SF2, TMEM125, TMEM134, TMEM139, TMEM150A, TMEM160, TMEM161A, TMEM171, TMEM203, TMEM216, TMEM219, TMEM223, TMEM231, TMEM238, TMEM38A, TMEM38B, TMEM45A, TMEM52, TMEM53, TMEM54, TMEM98, TMPRSS2, TMSB15B, TMUB1, TNFRSF14, TNFRSF21, TNIP2, TNK1, TOP2A, TOX, TP53RK, TPGS1, TPRN, TRADD, TRAPPC1, TRAPPC6A, TREX1, TREX2, TRPT1, TSGA10, TSLIG3C, TSPAN1, TSPAN15, TSPAN33, TSSC4, TSTD1, TTC21A, TTLL6, TTLL7, TUBB6, TWF2, TYRO3, UBXN11, UCK2, UCP2, UGT8, UPK1A, USP13, USP43, VASH1, VEPH1, VLDLR, VOPP1, VSIG10, VSTM5, VWA1, WDR31, WDR4, WDR83, WDR93, WFDC2, WHR1, WNT9A, WWC1, XIRP1, YBEY, YBX2, YDJC, ZBTB42, ZBTB45, ZC3H12A, ZDHHC18, ZFAND2A, ZNF385A, ZNF385B, ZNF414, ZNF575, ZNF581, ZNF593, ZNF628, ZNF674, ZNF771, ZNRD2, ZSWIM4

Column: 41598_2022_19958_MOESM4_ESM.xlsx-8_EV_Emb_Allcommon_unique_Endo-891_Common_elements_in_EVs_Endometrium
Caption: least 50% of the miRNAs in the UF are packed in uEVs (Supplementary data **S4**)  Supplementary Information 4
Genes (714): ABCA6, ABCA9, ABCC8, ABHD15, ABO, ACE, ACKR4, ACSM3, ADAM15, ADAM23, ADAMTS14, ADAMTS16, ADAMTS5, ADAMTSL1, ADCY7, ADGB, ADRA2A, ADRA2C, ADSS1, AFF2, AFF3, AGBL4, AGMAT, AGR2, AK1, AK8, AK9, AKAP14, AKR1C3, AKT3, ALDH1A3, ALDH3B1, ALPL, ANGPTL2, ANKAR, ANKMY1, ANKRD45, ANKRD6, ANKRD66, ANKUB1, ANOS1, ANTXR1, ANXA13, AOX1, APBB1IP, APOD, APOL6, ARHGEF33, ARHGEF6, ARMC12, ARMCX1, ARMCX2, ARMH1, ARNT2, ARSL, ASB14, ASB4, ASTN1, ATF3, ATP13A4, ATP2B2, ATP8B4, AXL, B3GALT1, B3GNT5, B4GALNT4, BANK1, BARX2, BATF2, BCL2L14, BEND5, BGN, BLVRA, BTG4, C1QB, C1QTNF12, C1R, C3AR1, C4BPA, C6, CA11, CA8, CACNG4, CAMK1, CAMK1G, CAMKK2, CAPSL, CASP4, CASZ1, CATIP, CATSPERB, CATSPERE, CAV1, CAVIN1, CCDC13, CCDC141, CCDC148, CCDC169, CCDC17, CCDC170, CCDC30, CCDC33, CCDC78, CCDC80, CCDC92, CCL8, CCSER1, CD200, CD7, CD84, CD93, CDHR4, CDKL2, CDRT4, CERK, CES3, CFAP119, CFAP144, CFAP157, CFAP161, CFAP251, CFAP299, CFAP43, CFAP47, CFAP53, CFAP70, CFAP73, CFAP77, CFAP91, CFAP92, CFAP99, CFB, CFD, CHGA, CHRDL1, CIBAR2, CLDN2, CLDN23, CLIC6, CNN1, CNTLN, COL17A1, COL5A2, COL6A2, COL6A3, CPQ, CRACD, CRACR2A, CRACR2B, CRB2, CREB5, CREG2, CRISPLD2, CSF1, CSF1R, CSGALNACT1, CTSE, CTSS, CTXN1, CXXC4, CYBB, CYFIP2, DACH1, DAW1, DCDC2, DCN, DDAH1, DDO, DEUP1, DHX58, DLG2, DLL4, DMPK, DNAAF1, DNAAF3, DNAH1, DNAH10, DNAH3, DNAH6, DNAI1, DNAI4, DNAI7, DNAJB13, DOCK10, DPP4, DPT, DPYSL3, DRAXIN, DRC12, DRC3, DRC5, DRC7, DRC8, DRC9, DSCAML1, DSE, DTX1, DTX3, DUSP4, DYDC2, DYNC2LI1, DYNLT2B, DYNLT4, DYRK3, DZIP1L, ECM2, EFCAB10, EFCAB12, EFEMP1, EFHB, EFHC2, EFHD1, EFR3B, EGF, EHD2, ELAPOR1, ELMOD1, EMX2, ENG, ENKD1, ENO4, ENOX1, ENTPD2, EPHA7, EPSTI1, ERAP1, ERICH2, ERICH6, ESR1, F5, FADS6, FAM124B, FAM174B, FAM184A, FAM20C, FAP, FBLN5, FBLN7, FBXL13, FBXL2, FBXO16, FBXO36, FCAMR, FCER1G, FCMR, FER1L6, FFAR4, FGF12, FGF7, FGF9, FGFRL1, FGL2, FHAD1, FHL1, FILIP1, FLACC1, FLT3LG, FNDC1, FOXA1, FRRS1L, FSIP1, FSTL4, FUZ, FXYD6, FYN, FZD1, GABBR1, GALNT6, GAS2L2, GDF7, GHDC, GJB5, GJB7, GNAO1, GNG11, GNLY, GPR135, GPR152, GPR176, GPR34, GPR68, GPRASP3, GPRC5B, GPSM3, GPX7, GRPR, GSAP, GYG2, GZMB, HAS3, HCAR2, HCST, HDAC11, HDAC9, HECTD2, HELZ2, HES4, HEYL, HID1, HOPX, HOXA2, HOXA3, HOXA4, HOXA5, HOXB9, HPCAL4, HPGD, HSD11B1, HYAL4, IFI44, IFI44L, IFIH1, IFIT3, IFNAR2, IFNE, IFT81, IGFBP1, IGFBP5, IKZF2, IL17RC, IL1R1, IL36G, INHBA, INHBB, IQCH, IRAK1BP1, IRAK3, IRF7, ITGA4, ITGAL, ITGB2, ITIH5, ITPRIPL2, JAZF1, KATNAL1, KCNMA1, KCNN3, KCNS3, KIAA0319, KIAA1549L, KIAA2012, KIF12, KIF17, KIF6, KLF15, KLHL38, KNDC1, KRT35, KRT36, KRT78, KRT80, L3HYPDH, LAMA2, LAMA3, LAMA4, LAMC3, LAPTM5, LAYN, LCA5L, LDB2, LDLRAD4, LGALS3BP, LHB, LIMD2, LIN7A, LKAAEAR1, LMCD1, LMO2, LPAR5, LRFN3, LRG1, LRP1B, LRP3, LRRC10B, LRRC18, LRRC43, LRRC49, LRRC56, LRRC66, LRRC71, LRRC73, LRRC75A, LRRC8C, LRRK1, LSP1, LY96, LYPD6B, MAB21L4, MAFB, MAFF, MAGEH1, MAN1A1, MAOA, MAP1B, MAP3K14, MAP6, MATN2, MCC, MCUB, METRN, MFNG, MFSD2A, MGP, MLKL, MLPH, MMP26, MNDA, MORN1, MORN5, MPIG6B, MPPED2, MRC1, MREG, MS4A8, MX1, MX2, MXRA8, MYCBPAP, MYO3B, MYOM1, MYOZ1, NALF2, NAV1, NCALD, NDP, NEIL1, NEK10, NELL2, NEURL1, NFIX, NFKBID, NIBAN1, NKAIN2, NLRC5, NLRP14, NLRX1, NMNAT3, NOS3, NOXA1, NPHP1, NR1D1, NR4A1, NRG4, NRGN, NTN4, OAS1, ODAD4, OSBPL5, OTOA, OTULINL, P2RX7, P3H4, P4HTM, PABPC4L, PACC1, PACRG, PALM, PANX1, PANX2, PAPLN, PAQR6, PARP14, PARP15, PATL2, PAX2, PBLD, PBX3, PCDH19, PCDH7, PCSK5, PCYT1B, PDE3A, PDE3B, PDE8B, PDK4, PDLIM3, PDLIM4, PDZD2, PHYHIPL, PIK3CD, PLA2G2A, PLA2G2C, PLCB4, PLEKHS1, PLSCR4, PLXNA2, PLXNC1, POFUT3, PON3, PPP1R14C, PPP1R3G, PPP1R42, PRDM1, PRELP, PREX2, PRKCB, PRKD1, PRKN, PROCR, PROK2, PRR5L, PRRG1, PRRG3, PRRT1B, PRSS38, PRXL2C, PSCA, PSMB8, PTGDS, PTGER2, PTGER4, PTPRB, PTPRC, PTPRCAP, PTPRD, PTPRU, PVRIG, PYROXD2, RAB11FIP3, RAB27B, RAB31, RAI2, RAMP1, RAP1GAP, RARB, RASAL1, RASSF10, RASSF2, RAVER2, RBMS2, RELB, RETREG1, RFLNA, RGS2, RHCE, RIMS2, RIPPLY1, RNF122, RNF144A, RNF217, RNF39, ROBO2, ROPN1, ROR1, RORB, RORC, RPS6KA2, RRAD, RSPH1, RSPH14, RTL5, RTN4RL1, RTP4, RUNX1, RUNX2, S100A2, SAA1, SAMD9, SAMD9L, SARDH, SCARA3, SCN2A, SCN8A, SCRN1, SCUBE2, SDC3, SDCBP2, SEC14L3, SELENBP1, SEMA3G, SEMA4A, SEMA5A, SEMA6C, SERPINB11, SERPINB2, SERPINB5, SERPINB7, SERTAD4, SFTA2, SGSM1, SH2D3C, SHC3, SKAP1, SLC15A1, SLC16A2, SLC22A3, SLC24A4, SLC26A3, SLC27A6, SLC29A4, SLC2A9, SLC35D2, SLC36A4, SLC46A2, SLC4A4, SLC6A14, SLC6A6, SLC7A11, SLC8B1, SLCO1A2, SLFN5, SLIT2, SLIT3, SMKR1, SMOC2, SP110, SPAG16, SPAG6, SPATA18, SPATA6L, SPDEF, SPEF1, SPEF2, SPINK7, SPNS2, SPOCK2, SPP1, SPRY1, SPTB, SQOR, SRCIN1, SRRM4, SSUH2, ST6GALNAC3, STAC, STARD8, STARD9, STAT4, STC2, STK39, SUGCT, SYNM, SYT8, TAF9B, TAP2, TAPBPL, TARS3, TBKBP1, TCEAL4, TCP11L1, TEKT2, TEKT3, TENM4, TEX26, TEX52, TEX9, TGFB3, TGFBR2, TGM2, THBS1, THY1, TIMD4, TIMP3, TLL1, TLR1, TLR6, TMEM176A, TMEM212, TMEM213, TMEM229B, TMEM8B, TMEM91, TMOD1, TMPRSS4, TMPRSS6, TMT1A, TMTC2, TNFSF10, TNFSF12, TOGARAM2, TOR4A, TP73, TPPP, TRIM14, TRIM29, TRIM9, TRPM1, TRPM3, TSHZ2, TSNAXIP1, TSPAN11, TSPAN2, TSPAN8, TSPYL5, TTC22, UBA7, UBE2U, UBXN10, UGGT2, UPK1B, UST, VPS37D, VSIG8, VSIR, WDR27, WDR35, WDR38, XCL1, XKR5, ZBED2, ZBED3, ZC4H2, ZEB1, ZEB2, ZHX2, ZMAT1, ZMYND12, ZNF185, ZNF214, ZNF385D, ZNF683, ZNF711, ZNF853, ZPBP2
